Gene lists read by software from the paper's tables and supplementary files (Rummagene). Names were converted to human gene symbols, whatever the organism studied; row order is not kept.

Genes (124): ADA, SRC, CTRC, CD274, DCN, IL16, CD5, VEGFA, SELPLG, GLO1, TNFSF10, CXCL11, IDUA, CTSL, CDCP1, CCL3, CXCL5, CST5, KITLG, S100A12, LEP, FGF21, DECR1, XCL1, CD6, PRELP, ANGPT1, SOD2, THBS2, CCL2, TNF, CCL20, BMP6, TGM2, ITGB1BP2, AGRP, IL10RB, IL17C, CCL25, CD40LG, STK4, CCL4, CXCL8, CCL11, PGF, SORT1, CXCL9, CEACAM8, MMP12, IL12B, BOC, IL7, MARCO, CD84, AXIN1, IL36R, ACE2, TNFRSF9, TNFRSF10B, PAPPA, MMP1, TNFSF11, CD244, CCL17, CX3CL1, GDF2, HAVCR1, SULT1A1, OLR1, TNFRSF11A, ADM, CD4, SIRT2, FABP2, IKBKG, LTA, MMP10, FGF19, OSM, CCL23, THPO, SPON2, ADAMTS13, CCL28, HGF, VSIG2, PTX3, DNER, PARP1, AMBP, CSF1, IL18, IL27, LPL, CXCL10, TNFRSF13B, MERTK, PDCD1LG2, VEGFD, SERPINA12, IL18R1, TF, TNFSF12, SLAMF1, TEK, MMP7, REN, LIFR, IL15RA, HAO1, CD8A, TNFRSF11B, CXCL6, TNFSF14, PRSS8, PRSS27, HBEGF, TNFRSF10A, CASP8, STAMBP, IL10, CXCL1, CD40, CCL19
Column: mmc1.xlsx-Table_S5-Unnamed_2; mmc1.xlsx-Table_S6-Unnamed_2; mmc1.xlsx-Table_S7-Unnamed_2; mmc1.xlsx-Table_S10-Unnamed_2; mmc1.xlsx-Table_S11-Unnamed_2

Paper: PMC11293585
